Gene lists read by software from the paper's tables and supplementary files (Rummagene). Names were converted to human gene symbols, whatever the organism studied; row order is not kept.

Genes (14): B3GAT1, CD34, IL2RB, IL7R, KIT, KLRB1, KLRC1, KLRC2, KLRD1, KLRF1, KLRK1, MME, NCAM1, NCR3
Column: fimmu-10-01812.nxml--Surface_marker
Caption: the opposite, CD34neg/CD122pos iNK cells loose this development potential, thus representing the real NKPs (**Table 1**)  Principal surface markers differentially expressed on NK cell developmental intermediatesCD34CD10HLA-DRCD117CD127CD45RAIL-1 βRCD122CD161CD56CD94NKG2ANKG2DNKp30NKp46NKp80NKG2CCD16KIRsCD57

Paper: PMC6688484
